Paper: PMC12062253
Source: Rummagene, which extracts columns of genes from supplementary tables. Genes are given as human symbols even where the study used another organism, and not in the table's order.

Column: 41467_2025_58552_MOESM6_ESM.xlsx-Fig_4-Unnamed_4
Genes (47): ATP6V0A1 CLTB GNPTG ATP6V0A2 CD63 SLC17A5 CTSK LAMP2 AP1S3 ATP6AP1 ATP6V0D1 IGF2R DNASE2 NEU1 CLTC NAGLU NAGPA CTSO LAMP3 HYAL1 AP1S2 NPC2 AP3D1 GGA1 GGA2 ATP6V1H TFEB CTNS PLA2G15 ATP6V0C GGA3 LAMP1 AP3S2 MCOLN1 NPC1 SUMF1 AP3M2 AP1M1 SGSH AP4S1 CTSB M6PR AP3M1 LAPTM5 TCIRG1 CD68 AP3B2
